Paper: PMC11856897
Gene lists read by software from the paper's tables and supplementary files (Rummagene). Names were converted to human gene symbols, whatever the organism studied; row order is not kept.

Column: medi-104-e41571-s001.docx-0-Unnamed_0
Genes (7): KRT1 KRT10 KRT14 KRT3 KRT4 KRT5 KRT7
